Paper: PMC8295330 (part 4 of 4)
Gene lists read by software from the paper's tables and supplementary files (Rummagene). Names were converted to human gene symbols, whatever the organism studied; row order is not kept.

Column: 41419_2021_4013_MOESM4_ESM.xlsx-A5SS-geneSymbol
Caption: expressed genes (DEGs). A total of 1922 DEGs were identified (Fig. 6E and Table **S3**)  Table S3
Genes (2317): AAAS, AACS, AADAT, AAMP, ABCA13, ABCA2, ABCB8, ABCC2, ABCC3, ABCC4, ABCD4, ABCG1, ABHD11, ABHD14A-ACY1, ABHD17A, ABHD3, ABR, ABRAXAS1, ABTB1, ACAA1, ACAD9, ACADVL, ACBD4, ACCS, ACO2, ACOX1, ACSF2, ACSF3, ACTL6A, ACTMAP, ACTR1B, ACTR6, ACY1, ADAM12, ADAM15, ADAMTSL4, ADAMTSL5, ADAR, ADARB1, ADCY6, ADCY7, ADCY9, ADD1, ADGRA3, ADGRB2, ADGRG1, ADH5, ADISSP, ADNP2, ADPRM, ADSL, AFG2B, AFMID, AFTPH, AGBL5, AGER, AGK, AGPAT1, AHCYL1, AHRR, AIRIM, AKAP8L, AKR1A1, AKR1B1, AKT2, AKTIP, ALDH16A1, ALDH18A1, ALDH3A2, ALDH3B1, ALDH5A1, ALDH7A1, ALDOA, ALG1, ALG11, ALG13, ALG3, ALG6, ALG9, ALKBH6, ALMS1, ALPK1, ALS2CL, AMDHD2, AMPD2, ANAPC11, ANAPC15, ANAPC4, ANAPC5, ANGEL2, ANK1, ANKHD1, ANKRD12, ANKRD13B, ANKRD17, ANKRD23, ANKRD42, ANKZF1, ANPEP, ANXA1, ANXA2, ANXA4, ANXA5, AOC2, AP1G1, AP1G2, AP1S3, AP3B2, AP3S2, AP4M1, AP5S1, APAF1, APEH, APEX1, APLP2, APRT, APTX, AQP3, ARAP3, AREL1, ARF1, ARFIP2, ARHGAP11A, ARHGAP19, ARHGAP26, ARHGAP27, ARHGAP45, ARHGDIA, ARHGEF40, ARHGEF5, ARIH1, ARIH2, ARL16, ARL6IP4, ARMC10, ARMCX5-GPRASP2, ARMH3, ARPC1B, ARRB2, ARRDC1, ASAH1, ASAP3, ASB9, ASCC2, ASIC1, ASL, ASPSCR1, ATAD2B, ATF7, ATG13, ATG16L1, ATG2A, ATG4C, ATG4D, ATG9A, ATOSA, ATP11B, ATP13A2, ATP2C1, ATP5F1A, ATP5PO, ATP6AP1, ATP8B3, ATPSCKMT, ATXN2, ATXN2L, AUP1, AURKA, AURKB, AXDND1, B4GALT3, B4GALT4, BABAM1, BACC1, BACE1, BACE2, BAG6, BAIAP2, BANP, BAX, BAZ2A, BBS1, BBS2, BBX, BCAP31, BCAR1, BCAS3, BCL2L11, BCL2L12, BCL3, BCL9, BCLAF3, BCS1L, BDH2, BECN1, BEST1, BICD1, BIRC6, BIVM, BKGD, BLOC1S6, BLTP1, BLTP2, BLVRB, BOLA2-SMG1P6, BPTF, BRCA1, BRD8, BRD9, BRF1, BRPF1, BRWD1, BRWD3, BSCL2, BSDC1, BTAF1, BTBD19, BUB1B, BUD23, BUD31, BZW1, BZW2, C12orf43, C12orf57, C14orf93, C18orf54, C19orf33, C19orf47, C1S, C2orf92, C3, C5orf22, C6orf136, C9orf78, CABIN1, CABYR, CACNA1H, CACTIN, CALCOCO2, CALD1, CALM2, CALM3, CAMK2D, CAMK2G, CAMKK2, CANX, CAPG, CAPN10, CAPN2, CAPN3, CAPS, CARD14, CARD19, CARD8, CARS1, CASP3, CASP8, CASP8AP2, CAST, CATSPER1, CBFB, CBLB, CCDC120, CCDC14, CCDC159, CCDC200, CCDC24, CCDC32, CCDC57, CCDC66, CCDC68, CCDC7, CCDC78, CCDC82, CCDC88A, CCDC88B, CCDC91, CCHCR1, CCN5, CCNDBP1, CCNG1, CCNL1, CCNL2, CCNQ, CCNT2, CD151, CD44, CD46, CD55, CD82, CDAN1, CDC25C, CDC37, CDC42SE1, CDCA5, CDK10, CDK11A, CDK16, CDK18, CDK20, CDK5RAP2, CDK5RAP3, CDK7, CDKN1C, CDT1, CELF2, CENATAC, CENPH, CENPK, CENPN, CENPT, CENPW, CENPX, CEP120, CEP131, CEP152, CEP164, CEP170, CEP295, CEP78, CEP83, CEP95, CERS2, CERS5, CERT1, CES2, CFAP410, CFD, CFL2, CGA, CGRRF1, CHCHD7, CHD1L, CHD2, CHD3, CHD4, CHD8, CHD9, CHEK2, CHIC2, CHID1, CHLSN, CHMP1A, CHMP4A, CHTF18, CIAO3, CIAPIN1, CIBAR1, CIC, CINP, CIRBP, CIT, CIZ1, CKAP2L, CKB, CLASRP, CLCN2, CLCN5, CLCN6, CLCN7, CLDN12, CLDND1, CLEC16A, CLIP2, CLIP4, CLK1, CLK3, CLK4, CLN3, CLN6, CLN8, CLPTM1, CLPTM1L, CLPX, CLSTN1, CLSTN3, CLTC, CLTCL1, CMTM4, CMTR1, CNBP, CNIH2, CNKSR1, CNN2, CNNM4, CNOT1, CNOT12, CNOT3, CNOT4, CNOT6, CNOT6L, CNOT8, CNPPD1, CNTROB, COA1, COL16A1, COL27A1, COL5A1, COMMD10, COMMD2, COMMD4, COMMD6, COP1, COPG1, COPS3, COPS5, COPS6, COQ10A, COQ6, COQ7, COQ8B, COQ9, CORO7, COX4I1, COX7A2, COX7C, COXFA4L2, CPEB2, CPEB3, CPLANE1, CPM, CPNE1, CPS1, CPSF3, CPSF7, CPT2, CREB3L4, CRELD1, CRIP1, CS, CSAD, CSF2RA, CSNK1A1, CSNK1G2, CSPG5, CSPP1, CSTF1, CTBP1, CTC1, CTDSP2, CTIF, CTNNB1, CTNND1, CTSA, CTSB, CTSD, CTSL, CUL2, CUL4A, CUL7, CUL9, CUTA, CWC25, CXXC1, CYB561, CYB561A3, CYB561D2, CYB5A, CYB5R5, CYLD, CYP27B1, CYP2D7, CYREN, CYTH2, DAB2, DAG1, DAGLA, DALRD3, DAP3, DAPK1, DAPK2, DBF4, DBNDD2, DBNL, DCAF11, DCTD, DCTN1, DCTN2, DCUN1D1, DCUN1D4, DCXR, DDIAS, DDX11, DDX17, DDX19A, DDX3X, DDX41, DDX46, DDX47, DDX5, DDX51, DDX55, DDX56, DDX60L, DECR2, DEDD, DEDD2, DEF8, DENND10, DENND4B, DENND5A, DEPDC5, DESI2, DET1, DFFB, DGKA, DGLUCY, DHDDS, DHPS, DHRS2, DHX29, DIMT1, DIS3L2, DLG1, DLG4, DLGAP4, DLST, DMAC2, DMAC2L, DMAP1, DMKN, DMPK, DNAAF3, DNAH14, DNAJC11, DNAJC16, DNAJC17, DNAJC19, DNASE1, DNHD1, DNMT1, DNTTIP1, DOCK5, DOCK7, DOK7, DPAGT1, DPF1, DPH1, DPH2, DPH7, DPM1, DPP3, DPP7, DPY30, DRAP1, DRG2, DSN1, DTYMK, DUS1L, DUS3L, DUS4L, DVL1, DVL2, DVL3, DYNC1H1, DYNC2I1, E2F4, E2F8, E4F1, EARS2, ECHDC1, ECI1, ECT2, EEF1A1, EEF1AKMT2, EEF1D, EEF1G, EEF2K, EFCAB13, EFEMP2, EFHC1, EFR3A, EFTUD2, EGLN2, EHBP1, EHBP1L1, EHMT1, EHMT2, EIF1AD, EIF2B5, EIF2D, EIF3F, EIF3G, EIF3K, EIF3L, EIF4B, EIF4G2, EIF5B, EIF6, ELAC2, ELF3, ELF4, ELMO2, ELMOD3, ELOVL1, ELOVL7, ELP5, ELP6, EMC1, EMC4, EME1, EML2, EML6, EMP3, ENGASE, ENO3, ENOSF1, ENSA, ENTPD4, ENTPD5, ENTR1, EOGT, EOLA1, EOLA2, EPB41, EPB41L2, EPB41L4A, EPC1, EPGN, EPN2, EPOR, EPS15L1, EPS8L2, ERAL1, ERAP2, ERBB2, ERBIN, ERC1, ERCC3, ERCC8, ERI2, ERMAP, ESAM, ESPL1, ESRP2, ESYT3, ETF1, ETFRF1, ETNPPL, ETS2, EVA1C, EVPL, EWSR1, EXO1, EXOC3, EXOG, EXOSC1, EXOSC10, EXOSC2, EYA4, EZH1, EZH2, FAABTP, FAAP100, FAAP20, FADS3, FAF2, FAHD2A, FAM149B1, FAM185A, FAM193A, FAM219A, FAM227A, FAM3A, FAM91A1, FAN1, FANCA, FANCI, FANCL, FAR1, FARSA, FASN, FASTK, FASTKD4, FAT1, FBF1, FBL, FBLIM1, FBRSL1, FBXL12, FBXL19, FBXL2, FBXL3, FBXL6, FBXO21, FBXO3, FBXO38, FBXO44, FBXO9, FBXW2, FBXW5, FCF1, FCSK, FDPS, FDX2, FDXR, FECH, FERMT1, FGFR1, FGFR4, FHIP1B, FIBP, FIGNL1, FIP1L1, FKBP10, FKRP, FLAD1, FLII, FLNB, FLOT1, FLOT2, FMNL1, FNDC3A, FNTA, FOCAD, FOXN3, FOXP1, FPGS, FPGT, FRMD6, FSD1, FTSJ1, FTSJ3, FXR2, FXYD5, FZR1, GAA, GABARAPL1, GABPB1, GALE, GALT, GANAB, GAPDH, GAPVD1, GARNL3, GART, GATD1, GBP3, GCDH, GCFC2, GCNT2, GDA, GDAP1, GEMIN2, GEMIN8, GET1, GGA1, GGA2, GGCX, GIT2, GLDC, GLMP, GLOD4, GLTP, GMFB, GMIP, GMPPA, GMPR2, GNAS, GNL3, GNPAT, GNPDA1, GNPTG, GOLGA1, GOLGA3, GOLGA4, GOLGB1, GON4L, GORASP1, GORASP2, GOSR1, GOSR2, GOT2, GPAA1, GPAT4, GPI, GPN3, GPR107, GPR108, GPR156, GPRASP3, GPRC5C, GPS2, GRHPR, GRINA, GRN, GSS, GSTCD, GSTK1, GSTZ1, GTF2H1, GTF2H2C, GTF3C1, GTF3C4, GTPBP2, GUK1, GYG1, HACL2, HADH, HADHA, HAGHL, HAP1, HARS1, HARS2, HAUS1, HAUS4, HAUS5, HAUS7, HAX1, HDAC10, HDAC6, HDAC7, HDHD2, HDLBP, HEATR6, HECTD1, HECTD3, HECTD4, HELZ, HEMK1, HERC1, HERPUD1, HERPUD2, HEXA, HEXD, HEY1, HIPK1, HLA-DMA, HLCS, HM13, HMBS, HMGA1, HMGN1, HMGN2, HMGN3, HMOX2, HNF4A, HNRNPA1, HNRNPC, HNRNPH1, HNRNPH3, HNRNPM, HNRNPU, HOOK2, HP1BP3, HPCAL1, HPS1, HPS3, HPS5, HSCB, HSD11B1L, HSD17B10, HSD17B12, HSD17B14, HSD17B4, HSD17B7, HSD3B7, HSF1, HSF4, HSPA9, HSPB7, HSPD1, HSPH1, HTRA2, HTT, HUS1, HUWE1, HYI, HYOU1, IBTK, IDH3A, IDH3B, IFI16, IFI27L1, IFI30, IFI35, IFI6, IFRD2, IFT122, IFT140, IFT22, IFT52, IFT81, IGFN1, IKBKB, IL17RC, IL1B, IL32, IL4I1, IL6ST, IL7, ILF2, IMMP1L, IMMT, IMP4, IMPA2, IMPDH1, ING4, ING5, INO80E, INPP4A, INPP5B, INPP5F, INPP5J, INPP5K, INSIG2, INTS1, INTS10, INTS11, INTS14, INTS2, INTS4, INTS8, IP6K2, IPO4, IQCB1, IQCJ-SCHIP1, IRAK4, IREB2, IRF2, IRF2BP2, IRF3, IRF9, ISY1, ITCH, ITFG2, ITGA3, ITGA7, ITGB1, ITGB1BP1, ITGB4, ITPA, ITPR1, ITPRID2, IVD, IWS1, IZUMO1, JADE2, JAK1, JKAMP, JMJD8, JPT1, JPT2, JTB, KANK2, KANSL2, KAT2A, KAT5, KAT6A, KAT6B, KAT8, KATNB1, KBTBD2, KCNAB2, KCNN4, KCTD18, KCTD7, KCTD9, KDM2A, KDM5B, KDM5C, KHDRBS1, KHSRP, KIAA0319L, KIAA0586, KIAA1191, KIAA1671, KIF21A, KIF21B, KIF22, KIF2A, KIFC3, KIZ, KLC1, KLF7, KLHDC4, KLHDC8B, KLHL17, KLHL24, KLHL36, KMT2A, KMT2C, KMT2D, KNSTRN, KPNA6, KPTN, KRABD3, KRABD4, KRAS, KREMEN1, KRIT1, KRT7, L3MBTL1, L3MBTL2, LAMTOR4, LARP1, LARP7, LARS1, LAS1L, LAT2, LCLAT1, LCMT1, LDAH, LETMD1, LGALS3BP, LHX4, LIAS, LIG1, LIG3, LIMS2, LIN37, LIN54, LINS1, LLGL1, LMBR1, LMBR1L, LMF1, LONP1, LPCAT3, LRCH3, LRP1, LRP8, LRRC28, LRRC75B, LRRCC1, LRRK1, LRSAM1, LSS, LTBP1, LTBP4, LYN, LYST, LZTR1, MAD2L2, MADD, MAEA, MAGIX, MAN1B1, MAN2A2, MAP2K6, MAP3K12, MAP3K3, MAP3K4, MAP3K9, MAP4, MAP4K4, MAPK11, MAPK12, MAPK8IP3, MAPKAP1, MAPKAPK5, MAPKBP1, MAPRE3, MATCAP1, MATR3, MAU2, MBD1, MBD4, MCM4, MCM8, MCMBP, MCRIP2, MCTS1, MDH2, MDM2, MECOM, MECR, MED12, MED15, MED16, MED22, MED23, MEN1, METTL17, METTL23, METTL26, METTL4, METTL8, MFF, MFSD11, MGA, MGAT4B, MGLL, MGST1, MIA2, MIB2, MICAL2, MICALL1, MICALL2, MID1, MID2, MIER1, MIGA2, MINK1, MITF, MKNK1, MKNK2, MLF1, MLF2, MLH1, MLKL, MLX, MLXIPL, MMAB, MMP19, MMS19, MOK, MON2, MORC2, MORN2, MOSPD1, MPHOSPH9, MPI, MPP2, MPRIP, MPV17, MRE11, MRI1, MRNIP, MRPL11, MRPL21, MRPL24, MRPL28, MRPL38, MRPL42, MRPL43, MRPL52, MRPL55, MRPL9, MRPS11, MRPS2, MRRF, MRTFA, MRTFB, MSH5, MSH6, MSL3, MSLN, MST1, MSTO1, MT1X, MTA1, MTA3, MTCH1, MTERF1, MTF2, MTG1, MTG2, MTHFSD, MTMR2, MTO1, MTRF1, MTRF1L, MTRR, MTX1, MUC1, MUS81, MUTYH, MVD, MXI1, MYCBP2, MYD88, MYL5, MYL6, MYL6B, MYO10, MYO15B, MYO19, MYO1G, MYO5C, MYO9A, MYRF, MZF1, N4BP2L2, NAA10, NAA16, NAA38, NAA40, NAA50, NAA60, NAB1, NABP1, NADK, NADSYN1, NAE1, NAGK, NAGPA, NALCN, NAP1L1, NAPA, NAPRT, NARF, NAT9, NBPF20, NBPF3, NBPF9, NCAPG, NCBP3, NCDN, NCEH1, NCK1, NCKAP1, NCKIPSD, NCOA3, NCOR1, NCOR2, NDUFA10, NDUFA12, NDUFA13, NDUFAF6, NDUFAF7, NDUFB10, NDUFB8, NDUFS1, NDUFS8, NDUFV1, NDUFV2, NECAB3, NECAP1, NECAP2, NEDD1, NEDD8, NEIL2, NEK11, NELFCD, NELFE, NEMP1, NETO2, NEURL4, NF2, NFAT5, NFATC1, NFE2L1, NFE2L2, NFIB, NFKBIL1, NFRKB, NFS1, NFU1, NHEJ1, NIT1, NIT2, NKAPD1, NKIRAS2, NLE1, NLN, NLRC5, NMD3, NME3, NME4, NME6, NME7, NMRAL1, NNT, NOAZFP, NOL3, NOL8, NOLC1, NONO, NOP56, NOSIP, NPAS2, NPEPPS, NPHP1, NPIPA1, NPIPB12, NPIPB4, NPIPB5, NPL, NPLOC4, NPRL2, NR1H2, NR1H3, NR2C2, NR3C1, NRG4, NRM, NRP1, NRSN2, NSD1, NSD3, NSMCE2, NSMF, NSUN4, NT5C, NT5C2, NT5C3B, NT5DC2, NT5M, NTAN1, NTAQ1, NTHL1, NTMT1, NTN4, NUB1, NUBP2, NUCB1, NUCB2, NUDT1, NUDT12, NUDT16L1, NUDT4, NUMA1, NUP35, NUP42, NUP50, NUP62, NUP98, NVL, NXPE3, OBSCN, OBSL1, OCIAD1, ODF2, OGFOD1, OGFOD2, OGFOD3, OPA1, OPN3, OS9, OSBP2, OSBPL1A, OSBPL2, OSBPL3, OSBPL5, OSBPL9, OSGEP, OSGEPL1, OTUD5, OTULIN, P2RX4, P4HA1, P4HA2, P4HB, P4HTM, PABPC1, PABPC4, PACRGL, PACS2, PAEP, PAIP1, PAK4, PAN2, PANK2, PAQR5, PAQR6, PARD3, PARL, PARN, PARP10, PARP14, PARP2, PARP6, PARP9, PASK, PAX6, PAX8, PAXBP1, PAXIP1, PAXX, PBK, PBX4, PC, PCBP2, PCBP4, PCCB, PCID2, PCK2, PCM1, PCMT1, PCMTD1, PCNT, PCNX1, PCNX4, PCSK4, PCYT1A, PCYT2, PDCD2L, PDCD6, PDGFRB, PDHB, PDLIM2, PDXDC1, PDXK, PDZD4, PEA15, PELP1, PER3, PES1, PEX1, PEX10, PEX19, PEX5, PFDN5, PFKFB4, PFKM, PFN2, PGAP2, PGD, PGM3, PHACTR4, PHB1, PHB2, PHC1, PHC2, PHC3, PHF1, PHF5A, PHGDH, PHKG2, PHLDB1, PHOSPHO2, PHPT1, PHRF1, PHYH, PIAS3, PIDD1, PIGA, PIGB, PIGG, PIGH, PIGN, PIGQ, PIGT, PIH1D1, PILRB, PIN1, PIN4, PIP5KL1, PITRM1, PKD1, PKM, PKMYT1, PLAGL1, PLD3, PLEC, PLEKHB2, PLEKHG4, PLEKHH3, PLEKHM2, PLIN3, PLK3, PLK4, PLOD3, PLPP5, PLPPR2, PLRG1, PLSCR3, PLXNB1, PLXNB2, PML, PMPCB, PNISR, PNKP, PNP, PNPLA4, PNPLA6, PNPLA8, PNPO, PNPT1, POFUT2, POGLUT1, POGZ, POLD1, POLD3, POLD4, POLE, POLE3, POLG, POLG2, POLI, POLL, POLM, POLN, POLR1A, POLR1C, POLR2E, POLR2F, POLR2G, POLR2I, POLR2J3, POLR3C, POLR3H, POMGNT1, POMT1, POMT2, PON2, POP4, POP5, POR, PORCN, POT1, POTEE, PPA2, PPARGC1A, PPFIBP1, PPIA, PPIE, PPIF, PPIH, PPME1, PPP1R12A, PPP1R37, PPP1R7, PPP1R9A, PPP2R2A, PPP2R2D, PPP2R3C, PPP4C, PPP4R3A, PPP6R3, PQBP1, PRC1, PRDM10, PRDM4, PRDX1, PREB, PRIM1, PRKAG1, PRKCSH, PRKD2, PRKRA, PRMT1, PRMT5, PRMT7, PROSER3, PRP4K, PRPF31, PRPF39, PRPS2, PRPSAP2, PRRC2C, PRRT2, PRSS21, PSEN1, PSMA4, PSMA6, PSMA7, PSMC3, PSMC3IP, PSMC6, PSMD1, PSMD11, PSMD4, PSMD6, PSMD9, PSME1, PSPH, PTBP1, PTBP3, PTCD2, PTGDS, PTGES3, PTGES3L-AARSD1, PTGS1, PTK2, PTK2B, PTMA, PTOV1, PTPA, PTPN4, PTPRE, PTPRH, PTPRU, PUM1, PUS7, PUS7L, PVR, PYCR1, PYCR2, PYROXD2, QTRT1, QTRT2, R3HDM1, R3HDM4, RAB10, RAB34, RAB3IP, RAB4B, RAB5IF, RAB7A, RABGAP1, RABGAP1L, RABGGTA, RABGGTB, RABL2B, RABL3, RACK1, RAD50, RAD51, RAD51AP1, RAD51C, RAD52, RAD54L, RAD9A, RAET1E, RAI14, RALGAPA1, RALGDS, RALY, RAN, RANBP3, RAP1B, RAP1GDS1, RAPGEF2, RB1CC1, RBBP5, RBCK1, RBIS, RBM10, RBM3, RBM39, RBM4, RBM5, RBMS1, RBMS2, RCC1, RCCD1, RCHY1, RCN1, RDH11, RDH13, RECQL4, REPS1, RETSAT, REX1BD, RFC2, RFC5, RFNG, RFX5, RGL3, RHEBL1, RHOC, RHOT2, RINT1, RIOK3, RIT1, RLIG1, RMND1, RMND5B, RMP64, RNASEK, RNASET2, RNF123, RNF126, RNF13, RNF145, RNF146, RNF167, RNF170, RNF185, RNF187, RNF19A, RNF214, RNF220, RNF25, RNF31, RNF38, RNPEP, ROBO1, ROCK2, ROGDI, RPAIN, RPE, RPGR, RPL10, RPL10A, RPL13, RPL13A, RPL17, RPL18, RPL18A, RPL21, RPL28, RPL3, RPL30, RPL35A, RPL41, RPL6, RPL7A, RPL7L1, RPLP0, RPP21, RPP30, RPS11, RPS12, RPS15A, RPS16, RPS19, RPS2, RPS25, RPS26, RPS3, RPS3A, RPS6KA4, RPS6KB2, RPS8, RPSA, RPUSD1, RPUSD3, RPUSD4, RRAS2, RRBP1, RREB1, RRM1, RRP8, RSKR, RSL24D1, RSRC1, RSRC2, RSRP1, RTN2, RUSC1, RWDD2B, S100A6, S100P, SAA1, SACM1L, SAE1, SAFB2, SALL4, SAMD11, SAMD4A, SAMD9L, SART3, SASH1, SAT2, SCAMP3, SCAP, SCAPER, SCARB1, SCRN2, SDAD1, SDHC, SDR39U1, SEC11C, SEC14L1, SEC23B, SEC31A, SELENBP1, SELENOF, SELENOW, SEMA3B, SEMA4B, SEPTIN10, SEPTIN2, SEPTIN9, SERF2, SERGEF, SESTD1, SETD2, SETD5, SETD6, SETDB1, SF1, SF3B1, SFSWAP, SGCB, SGCE, SGO1, SH2B1, SH2D5, SH3BP2, SH3D19, SH3RF2, SH3TC2, SHKBP1, SHMT2, SHROOM1, SIDT2, SIGIRR, SIGMAR1, SIRAL1, SIRT5, SKIL, SKP1, SLC11A2, SLC12A4, SLC12A6, SLC12A7, SLC17A9, SLC25A1, SLC25A17, SLC25A19, SLC25A22, SLC25A37, SLC25A38, SLC25A39, SLC25A45, SLC26A6, SLC29A1, SLC29A3, SLC2A6, SLC33A1, SLC35A2, SLC35A3, SLC35B1, SLC36A4, SLC37A4, SLC38A1, SLC38A9, SLC39A11, SLC39A13, SLC39A14, SLC41A3, SLC4A11, SLC4A7, SLC50A1, SLC52A2, SLC66A1, SLC67A2, SLC6A9, SLC75A1, SLC7A6, SLC8B1, SLC9A5, SLC9A6, SLIRP, SLMAP, SLTM, SLU7, SLX9, SMARCA2, SMARCA4, SMARCAL1, SMARCB1, SMARCC2, SMARCD2, SMARCD3, SMARCE1, SMC4, SMG1, SMG7, SMG9, SMIM15, SMIM22, SMIM29, SMPD1, SMPD4, SMUG1, SNAPC5, SND1, SNF8, SNRNP70, SNRPA, SNRPN, SNU13, SNX11, SNX15, SNX17, SNX21, SNX25, SOD2, SORBS2, SORBS3, SP100, SP2, SPACA6, SPAG4, SPAG5, SPATA20, SPATA6L, SPATA7, SPECC1, SPEG, SPG7, SPIDR, SPIN3, SPRED3, SPSB3, SPTAN1, SREBF1, SREK1, SRP14, SRRM1, SRRT, SRSF1, SRSF2, SRSF5, SRSF7, SS18, SS18L1, SSBP1, SSBP4, SSH3, SSR2, SSR3, SSUH2, ST3GAL3, ST3GAL4, ST6GALNAC6, ST7, STARD10, STARD3, STARD4, STARD9, STAT2, STAT3, STAT6, STING1, STK11IP, STK16, STK25, STK36, STK40, STRADA, STRN4, STUB1, STX10, STX16, STX4, STX5, STXBP2, SUCLG1, SUGP1, SUMF2, SUMO3, SUN2, SUOX, SUPT7L, SURF2, SUV39H2, SVIL, SYMPK, SYNE1, SYNGR1, SYNJ2, SZT2, TACC1, TACC2, TADA2A, TAF15, TAF1D, TAF6, TALDO1, TAMM41, TANC2, TANGO2, TARBP2, TARDBP, TASP1, TATDN1, TAX1BP1, TBC1D7, TBC1D8, TBCB, TBCD, TBCE, TBL2, TBL3, TCEAL1, TCEAL4, TCF25, TCF3, TCIRG1, TCTN1, TCTN2, TDP1, TDRKH, TEAD2, TECPR1, TEDC1, TENT4B, TESC, TEX9, TFDP1, TFG, TFR2, TFRC, TGFB1I1, TGFBI, TGFBR3, THAP5, THAP9, THBS3, THOC2, THOC5, THRB, THUMPD2, TIA1, TIMELESS, TIMM50, TINAGL1, TIRAP, TKT, TLE1, TLE3, TLL1, TM2D2, TM2D3, TM7SF2, TMBIM6, TMCO4, TMCO6, TMED7, TMEM106C, TMEM126A, TMEM126B, TMEM134, TMEM147, TMEM150A, TMEM156, TMEM161A, TMEM170A, TMEM175, TMEM177, TMEM184B, TMEM208, TMEM218, TMEM230, TMEM231, TMEM245, TMEM255B, TMEM258, TMEM259, TMEM33, TMEM52, TMEM67, TMEM68, TMEM79, TMEM9, TMEM94, TMF1, TMTC1, TMTC4, TMX1, TNFAIP2, TNFRSF10B, TNNT1, TNS2, TOM1, TOMM5, TOP3A, TOP3B, TOP6BL, TOX4, TP53I13, TP53I3, TPCN1, TPM1, TPP1, TPP2, TPRKB, TRA2A, TRAF4, TRAPPC11, TRAPPC14, TRAPPC2L, TRAPPC4, TRAPPC6A, TRAPPC6B, TRERF1, TRIM16, TRIM24, TRIM3, TRIM45, TRIM7, TRIO, TRIT1, TRMT1, TRMT10B, TRMT11, TRMT2B, TRMT6, TRMT9B, TRNT1, TROAP, TRPM4, TRPM7, TRPT1, TRRAP, TSC1, TSC2, TSEN15, TSEN34, TSFM, TSLIG1, TSN, TSPAN17, TSPAN4, TSR1, TSTD2, TTC19, TTC31, TTC8, TTF2, TTLL3, TTLL4, TTLL6, TTPAL, TUBG1, TUBGCP4, TUBGCP6, TUSC2, TVP23B, TVP23C, TWNK, TXNDC17, TXNDC9, TXNRD1, TXNRD2, TYW5, U2AF1L4, U2AF2, U2SURP, UBAP2L, UBE2D3, UBE2D4, UBE2H, UBE2I, UBE2J2, UBE2N, UBE2T, UBE2V1, UBE3A, UBE3B, UBE4A, UBL5, UBN1, UBQLN1, UBR1, UBR3, UBXN1, UBXN8, UCKL1, UFD1, UFM1, UFSP2, UGGT1, UIMC1, ULK3, UMPS, UNC45A, UNKL, UPF1, UPP1, UQCRH, URI1, UROD, USB1, USE1, USF1, USP16, USP19, USP21, USP32, USP36, USP37, USP4, USP43, USP48, USP5, USP54, USP7, USP8, USP9X, UTP4, VAMP4, VAMP7, VARS1, VCF2, VCL, VCPKMT, VDR, VEGFA, VEZT, VIM, VIPR1, VMA12, VMO1, VPS28, VPS29, VPS50, VPS52, VRK3, VTI1B, WASHC4, WASHC5, WBP1, WBP2, WDR18, WDR19, WDR26, WDR3, WDR31, WDR35, WDR4, WDR41, WDR45, WDR46, WDR47, WDR73, WDR74, WDR83, WDR90, WDR91, WHR1, WIPF2, WIPI2, WNK1, WRAP53, WTAP, WWC1, WWC2, XBP1, XPNPEP1, XPO1, XPO5, XPOT, XRRA1, YAP1, YBEY, YBX3, YDJC, YIF1A, YIF1B, YIPF3, YJU2B, YPEL5, YTHDF2, YWHAE, YY1AP1, ZBED11, ZBTB35, ZBTB44, ZC3H11A, ZC3H14, ZC3H18, ZC3H7A, ZC3HAV1, ZCCHC17, ZCRB1, ZCWPW1, ZDBF2, ZDHHC12, ZDHHC14, ZDHHC3, ZDHHC4, ZFAND1, ZFPL1, ZFYVE19, ZFYVE26, ZFYVE27, ZGPAT, ZHX3, ZKSCAN8, ZMAT2, ZMYM1, ZMYM3, ZMYM5, ZMYND8, ZNF10, ZNF101, ZNF148, ZNF160, ZNF180, ZNF195, ZNF202, ZNF207, ZNF230, ZNF266, ZNF276, ZNF280D, ZNF292, ZNF3, ZNF30, ZNF302, ZNF311, ZNF33A, ZNF341, ZNF35, ZNF37A, ZNF383, ZNF384, ZNF398, ZNF41, ZNF410, ZNF484, ZNF493, ZNF527, ZNF544, ZNF552, ZNF558, ZNF559, ZNF559-ZNF177, ZNF561, ZNF592, ZNF598, ZNF621, ZNF641, ZNF652, ZNF655, ZNF66, ZNF664, ZNF688, ZNF692, ZNF695, ZNF696, ZNF7, ZNF707, ZNF740, ZNF783, ZNF79, ZNF791, ZNF821, ZNF839, ZNF862, ZNHIT1, ZRANB3, ZSCAN2, ZSCAN25, ZSCAN26, ZSCAN5A, ZSCAN9, ZSWIM8, ZWINT, ZZEF1
